Paper: PMC5915080
Source: Rummagene, which extracts columns of genes from supplementary tables. Genes are given as human symbols even where the study used another organism, and not in the table's order.

Column: oncotarget-09-18400-s004.xls-Sheet1-hgnc_symbol; oncotarget-09-18400-s004.xls-Sheet1-ensembl_gene_id
Caption: rate (FDR) < 0.05 were considered to be differentially expressed between the two groups (**Supplementary Table 3**)
Genes (28): NECAB2 CAP2 MICAL2 KALRN DLG2 KCNS1 ACVR1C EPB41L1 RASGRF1 DNAJC5 ABLIM2 SLC25A22 RGS4 CASKIN1 FBXO41 CAMTA2 CACNB1 DOC2A LHX6 PNCK MAST3 CYP26B1 DLG4 JAKMIP1 ITPKA TNNT1 EPHB6 GALNT17

Column: oncotarget-09-18400-s002.xlsx-Sheet1-Unnamed_1
Caption: cDNA library, where we identified 20 positive TRPV2 interactors, depicted in Figure 1B and **Supplementary Table 1**
Genes (18): FGF1 SHISA6 ST18 NTM CACNG3 ALDH1A3 ARL15 ARF1 CDH6 PI16 PLP1 SACM1L PIP4K2B SDC3 PEBP1 INPP5F SLC44A2 ABR
